Paper: PMC6797513
Gene lists read by software from the paper's tables and supplementary files (Rummagene). Names were converted to human gene symbols, whatever the organism studied; row order is not kept.

Column: CPR-52-e12664-s004.xlsx-Sheet1-gene_symbol
Caption: by 2−ΔΔCt to obtain the relative variation. All the primers were listed in Table **S1**  Click here for additional data file
Genes (15): ACAN CCND1 CD44 COL1A1 COL2A1 CTNNB1 EP300 IL1B IL6 LRP1 MMP13 MMP3 MMP9 MYC TNF
